Paper: PMC13696752
Source: Rummagene, which extracts columns of genes from supplementary tables. Genes are given as human symbols even where the study used another organism, and not in the table's order.

Column: ALZ-22-e71930-s003.xlsx-Table_S8-Unnamed_1
Genes (15): ATP5F1A ATP6V0D1 CHMP2A DDOST EDF1 ENO1 HCLS1 HDAC1 IDH3B IST1 NBR1 NEU1 RTF2 SARS1 XRCC6

Column: ALZ-22-e71930-s003.xlsx-Table_S17-Unnamed_1; ALZ-22-e71930-s003.xlsx-Table_S18-Unnamed_1
Genes (126): ADIPOR1 AIP AP1G2 APEH ASCC2 ASPSCR1 ATP5F1D BCL2L1 BOP1 BTBD2 CDC37 CENPT CEP250 COG4 COPS6 CREB3 CUEDC2 DCAF12 DCAF6 DDX56 DENND1C DHPS DMTN DNPEP DOC2A DPM2 DPP7 EHMT2 EIF2AK1 EIF2B4 EIF2B5 EMC10 EPB42 FARSA FASTKD4 FBXO44 FIBP FKBP8 FLAD1 GATA1 GHDC GLRX5 GMPPA GMPR GPI GPS1 GUK1 HAGH HSD17B10 HSPBP1 IMP4 IRF2BP1 IRF3 JAZF1 JMJD8 KLF1 MAP4K1 MBD3 MCRIP1 MIEN1 MIMS2 MOGS MRPL38 MRPL55 MRPS2 MRPS34 MYO1G NAXE NCAPH2 NDUFA11 NDUFB10 NDUFB11 NDUFV1 NUDC NUDT22 PHB1 PIM1 POLRMT PPP1R7 PRPF31 PSMC3 PSMC5 PSMD8 PUF60 RANGAP1 RASAL3 RASSF7 RBM38 RNF10 RPS7 RRP8 RRP9 RUVBL2 SELENBP1 SIAH2 SLC35A4 SLC4A1 SLC6A8 SNX17 SPTAN1 SPTB SRRD STRADB STUB1 SZT2 TBC1D10C TBC1D13 TBCD TEX264 TMCC2 TMEM147 TMEM214 TMEM219 TMEM222 TMOD1 TRIM28 TRIM58 TRMT1 TSPAN5 TUBGCP6 UBXN6 URM1 VKORC1 VPS51 WDFY3 ZNF444
